Paper: PMC11224358
Gene lists read by software from the paper's tables and supplementary files (Rummagene). Names were converted to human gene symbols, whatever the organism studied; row order is not kept.

Column: 41467_2024_49985_MOESM1_ESM.pdf-11-Antibody
Genes (10): LIG3 LIG4 RAD52 BRCA2 LIG1 XRCC1 NHEJ1 PRKDC MRE11 ATRX
